Paper: PMC3967530
Source: Rummagene, which extracts columns of genes from supplementary tables. Genes are given as human symbols even where the study used another organism, and not in the table's order.

Column: brb30004-0123.nxml--a_Depression-Total_BDI-II
Genes (18): BDNF, C3, CCL2, CCL5, CRP, CXCL8, GC, IL10, IL15, IL18, IL5, IL7, KITLG, MMP3, SERPINA1, TNF, TNFRSF1B, VEGFA
